Gene lists read by software from the paper's tables and supplementary files (Rummagene). Names were converted to human gene symbols, whatever the organism studied; row order is not kept.

Genes (7): BCL2A1, BMP7, CCL28, EGR3, RAB11FIP4, TBX21, TRAF5
Column: pone.0073993.nxml--Short_name_Description
Caption: Characteristics of the genes with a relevant fold change ratio (FCR)BMP7EGR3BCL2A1I_1000049TBX21TRAF5CCL28RAB11-FIP4MGC4189

Paper: PMC3771972
